Paper: PMC11536560
Source: Rummagene, which extracts columns of genes from supplementary tables. Genes are given as human symbols even where the study used another organism, and not in the table's order.

Column: 40246_2024_682_MOESM4_ESM.xlsx-Sheet_1-Only_oxidative-stress_gene
Genes (474): ABCB11, ABCD1, ABL1, ACOX2, ADAM9, ADNP2, ADPRS, AGAP3, AGO1, AGO3, AGO4, AIF1, AIFM1, AKT1, ALAD, ALDH3B1, ALS2, ANGPTL7, ANKRD2, ANKZF1, ANXA1, APEX1, APOA4, APOD, APOE, APP, AQP1, AREG, ARG1, ARL6IP5, ARNT, ATOX1, ATP13A2, ATP2A2, ATP7A, ATRN, AXL, BAD, BAG5, BAK1, BANF1, BCL2, BMAL1, BMI1, BMP7, BNIP3, BRF2, BTG1, BTK, C19orf12, CA3, CAPN2, CASP3, CAT, CBX2, CBX4, CBX6, CBX8, CCS, CD36, CD38, CDK1, CDK4, CDK6, CDKN2B, CDKN2C, CDKN2D, CHCHD2, CHRNA4, CHUK, COA8, COL1A1, CPEB2, CRK, CRYAB, CRYGD, CTNNB1, CYB5B, CYP1A1, CYP1B1, CYP2E1, DAPK1, DGKK, DHCR24, DHFR, DHRS2, DIABLO, E2F1, E2F2, E2F3, ECT2, EDN1, EDNRA, EED, EIF2S1, ENDOG, EPX, ERCC1, ERCC2, ERCC3, ERCC6, ERCC6L2, ERCC8, ERMP1, ERN1, ERO1A, ETFDH, ETV5, FABP1, FANCC, FBLN5, FBXO7, FER, FKBP1B, FOS, FOSL1, FOXO1, FOXO3, FOXP1, FUT8, FYN, FZD1, GATA4, GBA1, GCLM, GFER, GGT7, GJB2, GLRX2, GPR37, GPR37L1, GPX1, GPX2, GPX3, GPX5, GPX6, GPX7, GPX8, GSKIP, GSR, GSS, GSTP1, GSTT2, H2AB1, H2AC14, H2AC18, H2AC19, H2AC20, H2AC4, H2AC6, H2AC7, H2AC8, H2AJ, H2AX, H2AZ1, H2AZ2, H2BC1, H2BC10, H2BC11, H2BC12, H2BC12L, H2BC13, H2BC14, H2BC15, H2BC17, H2BC21, H2BC26, H2BC3, H2BC4, H2BC5, H2BC6, H2BC7, H2BC8, H2BC9, H3-3A, H3-3B, H3C1, H3C10, H3C11, H3C12, H3C13, H3C14, H3C15, H3C2, H3C3, H3C4, H3C6, H3C7, H3C8, H4C1, H4C11, H4C12, H4C13, H4C14, H4C15, H4C16, H4C2, H4C3, H4C4, H4C5, H4C6, H4C8, H4C9, HAO1, HBA1, HBA2, HBB, HDAC2, HDAC6, HEBP2, HGF, HMOX2, HP, HSPA1A, HSPA1B, HTRA2, HYAL1, HYAL2, IFNB1, IL10, IL18BP, IL18RAP, IL1A, IMPACT, INS, IPCEF1, JAK2, JUNB, KCNA5, KRT1, LANCL1, LIAS, LPO, LRRK2, MACROH2A1, MAOA, MAP2K3, MAP2K4, MAP2K6, MAP2K7, MAP3K5, MAP4K4, MAPK10, MAPK11, MAPK13, MAPK7, MAPKAPK2, MAPKAPK3, MAPKAPK5, MAPT, MBL2, MCL1, MCTP1, MEAK7, MELK, MET, MGAT3, MGMT, MICB, MINK1, MMP14, MMP2, MMP3, MMP9, MOV10, MPO, MPV17, MPV17L, MPV17L2, MSRA, MSRB2, MSRB3, MT-CO1, MT-ND3, MT-ND5, MT-ND6, MT1X, MT3, NAPRT, NCF1, NCOA7, NDUFA12, NDUFA6, NDUFB4, NDUFS2, NDUFS8, NEIL1, NET1, NFIX, NFKB1, NME5, NME8, NOL3, NONO, NOS3, NR4A2, NR4A3, NUDT1, NUDT15, NUDT2, OGG1, OSER1, OXR1, OXSR1, PAGE4, PAWR, PAX2, PCGF2, PCNA, PDCD10, PDE8A, PDGFD, PDGFRA, PDGFRB, PDK1, PDK2, PDLIM1, PENK, PHC1, PHC2, PHC3, PINK1, PJVK, PKD2, PLA2R1, PLEKHA1, PLK3, PNKP, PNPLA8, PNPT1, PON2, PPARGC1A, PPARGC1B, PPIA, PPIF, PPP1R15B, PPP2CB, PRDX2, PRDX3, PRDX4, PRDX5, PRKCD, PRKD1, PRKN, PRKRA, PRNP, PRODH, PRR5L, PSEN1, PSIP1, PSMB5, PTGS1, PTK2B, PTPRK, PTPRN, PXDN, PXDNL, PXN, PYCR1, PYCR2, PYROXD1, RACK1, RAD52, RBBP4, RBBP7, RBM11, RBPMS, RCAN1, REST, RGS14, RHOB, RING1, RIPK1, RIPK3, RNF112, RNF2, ROMO1, RPS27A, RPS3, RRM2B, RWDD1, S100A7, SCARA3, SCGB1A1, SCMH1, SDC1, SELENOK, SELENON, SELENOP, SELENOS, SESN1, SESN3, SETX, SFPQ, SGK2, SIGMAR1, SIN3A, SIRPA, SLC1A1, SLC23A2, SLC25A24, SLC4A11, SLC8A1, SMPD3, SOD1, SOD2, SOD3, SP1, SPHK1, SRXN1, STAT1, STAT6, STAU1, STAU2, STC2, STK24, STK25, STK26, STOX1, STX2, STX4, SUMO4, SUZ12, TACR1, TAT, TBC1D24, TFDP1, TFDP2, THG1L, TLDC2, TLR6, TMEM161A, TMIGD1, TNF, TNIK, TNRC6A, TNRC6B, TNRC6C, TOR1A, TP53INP1, TPM1, TPO, TRAP1, TREM2, TREX1, TRPA1, TRPM2, TXN2, TXNIP, TXNRD1, TXNRD2, UBA52, UBB, UBC, UBE3A, UBQLN1, UCN, UCP1, UCP2, UCP3, UGT1A6, VKORC1L1, VNN1, VRK2, WNT1, WNT16, WRN, XDH, XRCC1, ZC3H12A, ZFAND1, ZNF277, ZNF580, ZNF622

Column: 40246_2024_682_MOESM4_ESM.xlsx-Sheet_1-Only_ferroptosis_gene
Genes (342): ABCC5, ABHD12, ACADSB, ACO1, ACOT1, ACSF2, ACSL1, ACSL3, ACSL4, ACVR1B, ADAM23, ADAMTS13, AEBP2, AGPAT3, AGPS, AHCY, AKR1C1, AKR1C2, AKT1S1, ALDH3A2, ALOX12, ALOX12B, ALOX15, ALOX15B, ALOXE3, AMN, ANO6, AQP3, AQP5, AQP8, AR, ARF6, ASAH2, ATF3, ATG13, ATG16L1, ATG3, ATG4D, ATG5, ATG7, ATM, ATP5MC3, BACH1, BAP1, BCAT2, BEX1, BID, BMAL1, BRD2, BRD3, BRD4, BRD7, BRDT, BRPF1, CA9, CARS1, CAV1, CBS, CCDC6, CD44, CD82, CDC25A, CDCA3, CDH1, CDKN1A, CDO1, CFL1, CGAS, CHAC1, CHMP1A, CHMP5, CHMP6, CHP1, CIRBP, CISD1, CISD2, CISD3, CLTRN, COPZ1, COX4I2, CP, CPEB1, CREB1, CREB3, CREB5, CS, CTSB, CYB5R1, CYP4F8, DAZAP1, DCAF7, DECR1, DHODH, DLD, DNAJB6, DPEP1, DPP4, ECH1, EGLN2, EGR1, ELAVL1, ELOVL5, EMC2, ENO3, ENPP2, ETV4, FABP4, FADS1, FADS2, FAR1, FGF21, FH, FLT3, FNDC5, FOXO4, FTH1, FTL, FTMT, FURIN, FZD7, GABARAPL1, GABARAPL2, GALNT14, GDF15, GJA1, GLRX5, GLS2, GOT1, GPAT4, GRIA3, GSK3B, GSTM1, GSTZ1, HCAR1, HDDC3, HELLS, HILPDA, HMGB1, HRAS, HSPA5, IDH2, IDO1, IFNA1, IFNA10, IFNA13, IFNA14, IFNA16, IFNA17, IFNA2, IFNA21, IFNA4, IFNA5, IFNA6, IFNA7, IFNA8, IFNG, IL1B, INTS2, IREB2, ISCU, KDM3B, KDM4A, KDM5A, KDM5C, KIF20A, KLHDC3, KMT2D, KRAS, LAMP2, LCE2C, LCN2, LGMN, LIFR, LIG3, LPCAT3, LPIN1, LYRM1, MAP3K11, MAP3K14, MARCHF5, MEF2C, METTL14, MFN2, MIB1, MIB2, MICU1, MIOX, MLLT1, MLST8, MMD, MPC1, MS4A15, MT1G, MTCH1, MTDH, MTOR, MUC1, MYB, MYCN, NCOA3, NCOA4, NDRG1, NEDD4, NEDD4L, NF2, NFS1, NOS2, NR1D1, NR1D2, NR4A1, NR5A2, NRAS, NT5DC2, NUPR1, OSBPL9, OTUB1, PANX1, PANX2, PAQR3, PARP10, PARP11, PARP12, PARP14, PARP15, PARP16, PARP2, PARP3, PARP4, PARP6, PARP8, PARP9, PDK4, PDSS2, PEBP1, PEDS1, PEX10, PEX12, PEX2, PEX3, PEX6, PGD, PGRMC1, PHF21A, PHKG2, PIEZO1, PIK3CA, PIR, PLA2G6, PLIN2, POM121L12, POR, PPARA, PPARD, PPARG, PPP1R13L, PRKCA, PROK2, PROM2, PRR5, PTEN, PTPN18, PTPN6, QSOX1, RARRES2, RB1, RBMS1, RICTOR, RNF113A, RPL8, RPTOR, RRM2, SAT1, SCD, SCP2, SELENOI, SENP1, SIAH2, SIRT3, SIRT6, SLC11A2, SLC16A1, SLC1A5, SLC25A28, SLC38A1, SLC39A14, SLC39A7, SLC3A2, SLC40A1, SMAD7, SMG9, SMPD1, SNX4, SNX5, SOCS1, SOX2, SQSTM1, SREBF1, SREBF2, SRSF9, STAT3, STING1, STK11, SUV39H1, TAFAZZIN, TBK1, TERT, TF, TFAM, TFAP2A, TFR2, TFRC, TGFB1, TGFBR1, TIMM9, TIMP1, TMBIM4, TMSB4X, TMSB4Y, TOR2A, TP63, TRIB2, TRIM21, TRIM26, TRIM46, TTPA, TYRO3, ULK1, ULK2, USP11, USP35, USP7, VCP, VDAC2, VDR, WIPI1, WIPI2, WWTR1, YAP1, YTHDC2, YY1AP1, ZEB1, ZFP36

Column: 40246_2024_682_MOESM4_ESM.xlsx-Sheet_1-oxidative-stress_gene_AND_ferroptosis_gene
Genes (74): ABCC1, ADIPOQ, AIFM2, AKR1C3, ALOX5, ATF2, ATF4, BECN1, CAMKK2, CDKN2A, CYBB, CYGB, DDR2, DUOX1, DUOX2, EGFR, EPAS1, EZH2, FANCD2, FBXW7, FXN, G6PD, GCH1, GCLC, GPX4, HIF1A, HMOX1, HSF1, HSPB1, IDH1, IL6, JUN, KDM6B, KEAP1, KLF2, LONP1, MAP1LC3A, MAPK1, MAPK14, MAPK3, MAPK8, MAPK9, MAPKAP1, MDM2, MDM4, MGST1, MTF1, NFE2L2, NOX1, NOX3, NOX4, NOX5, NQO1, P4HB, PARK7, PARP1, PML, PRDX1, PRDX6, PRKAA1, PRKAA2, PTGS2, RELA, SESN2, SIRT1, SIRT2, SLC7A11, SNCA, SRC, TLR4, TNFAIP3, TP53, TSC1, TXN

Column: 40246_2024_682_MOESM6_ESM.xlsx-OFRG_Cluster_DEGS-gene
Genes (99): ABCC9, ADAM12, ADAMTS16, ADCYAP1, ADGRG3, ALDH1A2, ALPP, AQP9, AZU1, BCHE, C20orf204, CALCA, CCL3L3, CCL7, CCN1, CD300E, CDH19, CEACAM3, CEMIP, CHRDL2, CHRNA3, CLC, CLMP, CMA1, COL11A2, CSF2, CSF3, CTSG, CXCL1, CXCL6, CXCL8, CXCR1, EPHA7, EREG, FABP4, FCGR3B, FGF10, FGF7, FGL1, FNDC1, FPR1, FPR2, GAS1, GATA5, GC, HAS1, HAS2, HBB, HCAR3, IL11, IL13RA2, IL1A, IL1B, IL24, IL6, LAMC3, LYVE1, MCEMP1, MEDAG, MKX, MMP10, MMP13, MMP3, MUC2, NKX2-5, NKX3-2, NR4A3, NRG1, OSM, PCSK1, PDE10A, PENK, PGLYRP1, PI15, PLPP4, PPBP, PROK2, PTGS2, PTX3, RASD1, RDH8, RETN, S100A12, SELE, SERPINB7, SFRP1, SFRP5, SLC11A1, SLC7A2, SLC9A3, SLN, SPINK4, SYT4, TFPI2, THBS1, TNC, TREM1, TRPC4, UCN2
